Source: Rummagene, which extracts columns of genes from supplementary tables. Genes are given as human symbols even where the study used another organism, and not in the table's order.

Genes (2464): A4GALT, AASS, ABCA1, ABCA7, ABCC4, ABCC9, ABCD3, ABCE1, ABCG2, ABHD12B, ABHD14B, ABLIM1, ABO, ACAA2, ACAD8, ACADM, ACADS, ACAP1, ACAP3, ACBD5, ACHE, ACIN1, ACOX3, ACOXL, ACP3, ACP5, ACSM3, ACSS3, ACTB, ACTC1, ACTR8, ACVR2B, ADAM15, ADAM19, ADAM22, ADAMTS1, ADAMTS12, ADAMTS16, ADAMTS3, ADAMTS8, ADCK2, ADCY1, ADCY2, ADCY7, ADCY8, ADGRB2, ADH5, ADIPOR1, ADNP2, ADO, ADPRS, ADRB2, ADSL, ADSS1, AEBP2, AFAP1, AFAP1L1, AFDN, AFF1, AFF4, AGAP1, AGAP3, AGL, AGO2, AGO3, AIF1, AIF1L, AJUBA, AK9, AKAP12, AKAP5, AKAP7, AKIRIN1, ALAD, ALDH1L2, ALDH3A2, ALDH4A1, ALDH7A1, ALDOA, ALDOC, ALG14, ALKBH5, ALMS1, ALOX15B, ALPG, AMACR, AMD1, AMER1, AMFR, AMIGO2, AMMECR1, AMOTL1, AMOTL2, ANAPC16, ANGPT1, ANK1, ANK3, ANKRD17, ANKRD18A, ANKRD35, ANKRD52, ANKS1A, ANKS6, ANOS1, ANP32E, ANTXR1, AP1M2, AP1S1, AP2M1, AP2S1, AP3M2, AP3S2, AP4B1, AP5S1, APC, APELA, API5, APLN, APOBEC3D, APOBEC3G, APOBEC3H, APOC1, APOE, APP, APPL2, APRT, AR, ARAP1, AREL1, ARFIP2, ARHGAP24, ARHGAP25, ARHGAP35, ARHGEF2, ARHGEF39, ARHGEF40, ARHGEF6, ARL4C, ARL5A, ARL5B, ARL6IP1, ARL8B, ARMC5, ARNT, ARPC1B, ARPC5, ARPP19, ARRB1, ARRDC2, ASAP1, ASB3, ASIC1, ASIC4, ASPG, ASPH, ASPM, ASTN1, ASXL1, ATAD2, ATAD3A, ATAD5, ATF4, ATG16L2, ATG4B, ATL2, ATOSA, ATOX1, ATP10B, ATP1A2, ATP1B2, ATP2A3, ATP2B4, ATP2C2, ATP5F1E, ATP5PD, ATP5PF, ATP5PO, ATP6V0E1, ATP6V1A, ATP6V1B2, ATP6V1G1, ATP8A1, ATP8A2, ATP8B3, ATR, AURKA, AURKC, AVEN, AZIN2, B2M, B3GALNT1, B3GALT1, B3GALT5, B3GALT6, B3GNT2, B3GNT7, B4GALNT2, B4GALT5, BACE2, BAHCC1, BAK1, BAMBI, BARX1, BBS9, BBX, BCAM, BCCIP, BCKDHA, BCL2, BCL6, BCL9L, BCLAF1, BCORL1, BCS1L, BDNF, BEND3, BEX4, BEX5, BHLHE40, BICD2, BIRC5, BIRC6, BLCAP, BLM, BLTP1, BLTP2, BLVRB, BLZF1, BMP4, BMP7, BMPR1A, BMS1, BNIP3, BNIP3L, BOP1, BRCA1, BRCA2, BRD1, BRD9, BRI3BP, BRINP1, BRPF3, BRWD1, BSG, BTBD6, BTG3, BUB1B, BZW1, C1GALT1, C1GALT1C1L, C1QL1, C1QL3, C3, CA11, CA14, CA4, CABP7, CACHD1, CACNA2D2, CACYBP, CADM4, CADPS2, CALB1, CALB2, CALCB, CALCRL, CALD1, CALM2, CALM3, CALML6, CALR, CAMKK2, CAND1, CAPG, CAPN13, CAPN5, CARD11, CARHSP1, CARNS1, CARS1, CAT, CAVIN1, CAVIN3, CBFA2T2, CBR3, CBS, CBX1, CCDC112, CCDC117, CCDC127, CCDC141, CCDC152, CCDC169, CCDC17, CCDC172, CCDC6, CCDC77, CCDC78, CCDC8, CCDC80, CCDC88A, CCDC9, CCKBR, CCL26, CCN2, CCND2, CCNE2, CCNF, CCNH, CCNJ, CCNL2, CCNQ, CCNYL1, CCSAP, CCT2, CCT5, CCT6A, CCT6B, CCT8, CD164, CD19, CD1D, CD200, CD24, CD276, CD302, CD320, CD63, CD81, CD9, CD99, CDA, CDC14B, CDC16, CDC25A, CDC42BPB, CDC45, CDCA7, CDH1, CDH12, CDH2, CDH23, CDH3, CDIPT, CDK10, CDK14, CDK19, CDK7, CDKL1, CDKN1C, CDYL, CEBPZ, CEBPZOS, CECR2, CELF5, CEMIP, CENPE, CENPV, CEP131, CEP250, CEP43, CEP44, CEP68, CEP78, CEP83, CEP85L, CER1, CERK, CERS4, CERT1, CFAP298, CGB2, CGNL1, CGREF1, CHAF1B, CHCHD2, CHD7, CHID1, CHP2, CHPF2, CHRNA4, CHRND, CHST10, CHST8, CHSY1, CHTF18, CIDEB, CIP2A, CIRBP, CKMT1A, CLC, CLCN3, CLDN19, CLDN3, CLDN4, CLDN6, CLIC1, CLIC4, CLIP2, CLK3, CLPTM1, CLSPN, CLVS2, CMBL, CMTM4, CMTR1, CNDP2, CNIH4, CNMD, CNN2, CNNM2, CNNM3, CNPPD1, CNTFR, COCH, COL12A1, COL14A1, COL18A1, COL2A1, COL4A1, COL5A1, COL5A2, COL6A1, COL6A2, COL6A3, COLEC12, COLGALT1, COMMD6, COMMD7, COP1, COPS5, COX6A1, COX6B1, COX8A, COXFA4L2, CPAP, CPEB2, CPEB4, CPNE1, CPNE2, CPNE3, CPNE4, CPO, CPSF3, CPT1A, CPT2, CR1L, CRABP2, CRBN, CREB3L4, CREBRF, CRKL, CRLF1, CRMP1, CRTAP, CRYBG3, CRYGD, CSE1L, CSMD1, CSPG4, CSRNP2, CSRP1, CSTB, CSTF2T, CSTF3, CTBP2, CTBS, CTDSPL, CTNNA2, CTNNA3, CTNNAL1, CTNS, CTPS1, CTSC, CTSD, CTSF, CTSL, CTTN, CUZD1, CWF19L1, CXADR, CXCL12, CXCL3, CXCL5, CXCL6, CYBRD1, CYFIP2, CYP27A1, CYP2R1, CYP3A7, CYP4F22, CYTIP, DAAM1, DAG1, DAPK1, DARS2, DBI, DBN1, DBNL, DCAF11, DCAF13, DCAF5, DCAF7, DCBLD2, DCHS1, DCLK1, DCP2, DCPH1, DCUN1D3, DCX, DDAH1, DDHD2, DDIT4, DDOST, DDX1, DDX11, DDX21, DDX25, DDX5, DDX52, DDX6, DDX60, DENND1C, DENND2D, DENND3, DEPDC1, DEPTOR, DERA, DERL2, DESI1, DFFA, DGCR8, DGKB, DGKD, DGKK, DHRS2, DHRS3, DHX30, DHX34, DHX36, DIABLO, DIDO1, DLG4, DLL3, DMAC1, DMPK, DMRT2, DMWD, DNAH8, DNAJA2, DNAJB6, DNAJB9, DNAJC10, DNAJC24, DNAJC27, DNAJC3, DNAJC5, DNAJC7, DNASE2, DND1, DNHD1, DNM2, DNMBP, DNMT3B, DOCK3, DOCK5, DONSON, DOP1B, DPEP3, DPP4, DPP6, DPPA2, DPY19L3, DPYSL2, DRG1, DSCAML1, DSCC1, DSE, DST, DTL, DUSP19, DUSP3, DUSP5, DUSP6, DUT, DVL2, DYM, DYNC2I1, DYRK1A, DYSF, E2F2, E2F5, E2F8, ECE2, ECH1, EDIL3, EDNRB, EEF1AKMT4, EEF1G, EEFSEC, EEIG1, EEIG2, EFEMP1, EFEMP2, EFHC2, EFNA1, EFNA3, EFNB1, EFR3A, EGLN1, EHD3, EID1, EIF1AD, EIF2AK3, EIF2AK4, EIF2S1, EIF2S3, EIF3E, EIF3I, EIF4G1, EIF4H, ELF1, ELF2, ELFN1, ELK1, ELMO2, ELMO3, ELP1, EMC1, EMILIN3, EML2, EML3, ENAH, ENC1, ENDOD1, ENO1, ENO2, ENO3, ENPP1, ENTPD4, ENY2, EP400, EPB41L3, EPB41L4B, EPHA1, EPRS1, ERCC1, ERCC2, ERF, ERG, ERG28, ERO1A, ERP29, ERRFI1, ESCO1, ESCO2, ESYT2, ETAA1, ETS1, ETS2, ETV4, ETV5, EWSR1, EXOC3, EXOC6B, EXOSC10, EXOSC2, EXOSC9, EXPH5, EXTL2, EZR, F11R, F2RL1, FAAP100, FABP3, FABP7, FADS2, FADS3, FAHD2A, FAM107B, FAM120AOS, FAM120C, FAM13A, FAM149A, FAM162A, FAM168A, FAM168B, FAM171A1, FAM171B, FAM20C, FAM217A, FAM228B, FAM32A, FAM53C, FANCF, FANCI, FANCL, FARP2, FARSB, FASTKD2, FAT4, FAU, FBH1, FBLN1, FBN3, FBP1, FBXL18, FBXO30, FBXO43, FBXO46, FBXW4, FCGR2A, FCSK, FDXR, FEN1, FER, FEZ1, FGF11, FGF18, FGF2, FGFR1, FGFR2, FGGY, FHIP1A, FHOD3, FILIP1, FKBP4, FKBP6, FKBP8, FKRP, FLNB, FLNC, FLOT2, FLT1, FLVCR1, FMO2, FN1, FNDC1, FNIP1, FOXA3, FOXC2, FOXD3, FOXH1, FOXI3, FOXL1, FOXN3, FOXO3, FOXP1, FOXP4, FOXRED2, FREM1, FRY, FRYL, FSBP, FSCN1, FSD1L, FTO, FUBP1, FUOM, FURIN, FUT2, FXR1, FYTTD1, FZD1, G3BP1, G3BP2, G6PD, GABARAPL1, GABPA, GABRA2, GABRB3, GAD2, GADD45GIP1, GAK, GAL, GALNT10, GALNT11, GALNT17, GALNT3, GALNT7, GALT, GANAB, GAPDH, GART, GATA5, GATD3, GBE1, GBGT1, GCH1, GCNT1, GCNT2, GCNT4, GDF9, GEN1, GET1, GFOD1, GFPT2, GFRA1, GGA2, GGA3, GGH, GGPS1, GHR, GID8, GIN1, GINS1, GINS4, GJA1, GLG1, GLRX3, GLT1D1, GLT8D2, GLTP, GM2A, GMEB2, GMPPA, GMPS, GNA13, GNA14, GNAI1, GNAI2, GNAO1, GNAS, GNB2, GNB4, GNG11, GNG12, GNG4, GNL2, GNL3L, GNPAT, GNPDA1, GNS, GOLGA1, GOLGA6A, GOLM2, GORASP1, GPAM, GPAT3, GPATCH1, GPATCH4, GPC3, GPC6, GPD1L, GPHRA, GPI, GPR137, GPR143, GPR176, GPRC5C, GPRIN1, GPRIN3, GRAMD1B, GRAMD2B, GRB2, GRB7, GREB1, GRHL1, GRIK3, GRK2, GRM4, GRN, GRPEL2, GRPR, GRSF1, GSN, GSPT2, GSTO1, GSTP1, GSTZ1, GTF2A1, GTF3C5, GUCY1B1, GVQW3, GXYLT1, GYG1, H1-10, H2AC14, H2AC15, H2BC13, H2BC14, H2BC18, H2BC26, H3-3A, H3C1, H3C13, H4C1, H4C13, H4C14, H4C6, HABP4, HADH, HADHA, HAPLN3, HAS2, HAS3, HASPIN, HAUS5, HBG2, HBQ1, HCN4, HDAC8, HDHD2, HDHD5, HDX, HEATR1, HECTD2, HECTD4, HELLS, HELZ, HEPH, HERC5, HES1, HESX1, HEXA, HHLA1, HIPK3, HJURP, HK1, HK2, HLA-DQB1, HMCN1, HMG20A, HMG20B, HMGA2, HMGCL, HMGN1, HNF4G, HNRNPAB, HNRNPC, HNRNPH1, HNRNPM, HNRNPU, HOOK1, HPDL, HPN, HS6ST2, HSDL2, HSF1, HSF5, HSP90AA1, HSP90B1, HSPA13, HSPA2, HSPA5, HSPA8, HSPB8, HSPD1, HSPE1, HSPH1, HTR7, HTT, HUNK, HYCC2, IARS1, ICAM1, ID1, IDH2, IDH3G, IFI16, IFIT2, IFITM1, IFITM3, IFNGR2, IFRD2, IFT52, IFT54, IFT57, IGF2R, IGFBP2, IGFBP4, IGFBPL1, IGSF11, IGSF5, IGSF8, IKBIP, IKZF3, IL10RB, IL11, IL17RB, IL17RD, IL20RB, IL23A, ILF3, IMPDH2, INMT, INO80D, INPP4A, INPP5F, INSIG1, INSIG2, INTS13, INTS5, INTS7, INTS8, IPO5, IPO7, IPO9, IPPK, IQGAP1, IQGAP2, IRF1, IRF2BP1, IRF2BPL, IRS2, IRX2, IRX4, ISCA1, ISOC2, ISYNA1, ITGA6, ITGB1, ITGB2, ITGB3BP, ITGB8, ITM2B, ITM2C, ITPKB, ITPR1, ITPR2, ITPR3, ITSN1, ITSN2, IZUMO2, JARID2, JPH1, JPH3, JPT1, JUN, JUP, KAT7, KCNAB3, KCNB2, KCNH2, KCNK2, KCNK5, KCNN1, KCNN2, KCNN3, KCTD12, KCTD16, KCTD2, KCTD20, KCTD8, KDELR1, KDM1A, KDM2B, KDM3A, KDM4B, KDM4C, KDM5B, KDM6B, KDR, KIAA0040, KIAA0930, KIAA1217, KIF15, KIF20A, KIF20B, KIF21B, KIF24, KIF26A, KIF2C, KIF3B, KIN, KIZ, KLC3, KLF10, KLF5, KLHDC3, KLHDC7A, KLHDC9, KLHL13, KLHL15, KLHL22, KLHL4, KLHL7, KMT5A, KNDC1, KNTC1, KPNA1, KPNA2, KPNA5, KRT18, KRT8, L1CAM, L2HGDH, L3MBTL3, LAD1, LAMA4, LAMC1, LAMC2, LAMC3, LAMP1, LAMP2, LAPTM4A, LAPTM4B, LARGE2, LARP1, LARS1, LASP1, LBP, LCP1, LDB2, LDHA, LDLR, LDOC1, LEFTY1, LEFTY2, LETM1, LGALS14, LGALS3BP, LHFPL2, LIG1, LIG4, LIMA1, LIMS1, LIN28A, LIN28B, LIPG, LIX1L, LLPH, LMAN2, LMCD1, LMO4, LMO7, LOC102724594, LONP1, LOXL1, LPAR3, LPP, LRAT, LRCH2, LRP1, LRP4, LRPAP1, LRRC40, LRRC69, LRRC75A, LRRCC1, LRRN1, LSM12, LSS, LTB, LTBP4, LTN1, LUZP2, LYAR, LYNX1, LYPD1, LYPD6, LYZ, M6PR, MACROH2A1, MACROH2A2, MAFB, MAGEA4, MAGEF1, MAGEH1, MAGIX, MALT1, MAML2, MAN2A1, MAN2C1, MANBA, MAP1LC3B, MAP2K1, MAP3K1, MAP4K4, MAPK1, MAPK12, MAPK13, MAPK9, MAPKAPK3, MAPRE1, MARK1, MARS2, MARVELD3, MAT2A, MAT2B, MATCAP1, MAVS, MAZ, MBOAT1, MBOAT7, MBP, MCL1, MCM10, MCM3, MCM3AP, MCM7, MCM8, MCM9, MCPH1, MCRS1, MCTP1, MCU, MDFI, MDFIC, MDH2, MDK, MDM4, MDN1, MED13L, MESP2, MEST, METTL26, MFGE8, MFN1, MGARP, MGMT, MGST1, MGST3, MICAL1, MICU3, MIER2, MIF, MIMS2, MINDY2, MIS18A, MKRN1, MLEC, MLXIP, MMP16, MN1, MOCOS, MOCS1, MOGS, MORC3, MORN1, MOXD1, MPHOSPH8, MPI, MPPED2, MRM1, MRPL17, MRPL3, MRPL39, MRPL55, MRPS12, MRPS24, MRPS6, MS4A4E, MSH2, MSH6, MSMO1, MSN, MSRB2, MT-ATP8, MT-CO3, MT1F, MT1G, MT1X, MT2A, MTA2, MTA3, MTCH1, MTCL2, MTERF2, MTERF3, MTFP1, MTFR1, MTIF2, MTMR12, MTMR7, MTREX, MTRF1L, MTX2, MUC1, MYC, MYCBP2, MYEF2, MYH10, MYH14, MYH9, MYL9, MYLIP, MYLK, MYO10, MYO18A, MYO5A, MYOCD, MYRIP, MYSM1, N4BP1, NAA16, NAA40, NAA60, NABP2, NAE1, NAGLU, NAIF1, NALCN, NANOG, NAP1L2, NAP1L3, NAPA, NAXE, NBPF15, NCAPD3, NCAPG, NCAPG2, NCBP1, NCOA4, NCOA6, NDFIP2, NDUFA9, NDUFAB1, NDUFAF3, NDUFAF7, NDUFB1, NDUFB6, NDUFB7, NDUFC1, NEFH, NEFL, NEK4, NEK7, NELFE, NELL1, NELL2, NEMP1, NETO1, NEURL1B, NF2, NFASC, NFATC1, NFE2L3, NFRKB, NGFR, NGRN, NHLRC3, NHS, NHSL1, NHSL3, NIBAN1, NID1, NID2, NIPA1, NIPA2, NIPAL1, NIPSNAP1, NIPSNAP3A, NKPD1, NKX6-2, NLGN4X, NLGN4Y, NME4, NMNAT2, NMRK2, NNAT, NOCT, NOLC1, NOP14, NOP53, NOP56, NOP58, NOP9, NOVA2, NOX4, NPAS4, NPC2, NPEPPS, NPFFR2, NPIPA1, NPIPB3, NPL, NPNT, NPTX1, NPY1R, NR1D2, NR1H3, NR4A1, NR5A2, NR6A1, NRAS, NRBF2, NRK, NSD1, NSD2, NSL1, NSMCE1, NT5C2, NTS, NUAK2, NUCB1, NUCKS1, NUDCD1, NUDT10, NUDT15, NUDT2, NUDT4, NUP107, NUP155, NUP160, NUP205, NUP54, NUP93, NXPH4, OAT, OAZ2, OBSL1, OCIAD1, ODC1, OGFOD1, OGFR, OGFRL1, OGT, OLFM1, OLFM2, OLFML2B, OLFML3, OLIG1, ONECUT1, OPA3, OPCML, OPN3, OPTN, OR4D1, OR5A1, ORAI3, ORC4, ORMDL3, OS9, OSBPL10, OSBPL6, OSBPL8, OSGIN1, OXCT1, OXCT2, OXSM, P2RX1, P4HA1, PA2G4, PAAF1, PABIR1, PAK1, PAK2, PALLD, PALM2AKAP2, PANK3, PANX2, PARD6B, PARM1, PARP12, PARP4, PARVB, PAX5, PBX3, PCDH1, PCDH10, PCDH11X, PCDH11Y, PCDH15, PCDH18, PCDHA4, PCDHAC1, PCDHAC2, PCDHB10, PCDHB9, PCDHGA11, PCDHGB4, PCDHGB5, PCED1B, PCLAF, PCLO, PCNA, PCNP, PCSK5, PCSK9, PDE12, PDE9A, PDGFA, PDGFD, PDHB, PDIA4, PDK3, PDLIM1, PDLIM2, PDLIM3, PDP1, PDSS2, PDXK, PDZD8, PDZRN3, PEBP1, PEDS1, PELI1, PERP, PEX1, PEX12, PEX26, PEX5L, PFAS, PFKFB4, PFKL, PFN2, PGAM1, PGAP6, PGGHG, PGGT1B, PGK1, PGLS, PGM1, PGM2L1, PGM3, PGRMC1, PHB2, PHF14, PHF21B, PHLDA3, PHLDB2, PHYKPL, PIAS1, PIAS2, PIAS3, PIBF1, PICALM, PIF1, PIGS, PIK3CB, PIK3R2, PIK3R3, PIM1, PIM2, PINK1, PINX1, PIP4P2, PIP5K1C, PITPNM3, PIWIL2, PJA2, PKIA, PKIB, PKM, PKP3, PLA2G3, PLA2G4C, PLA2G6, PLA2G7, PLAAT3, PLAAT5, PLBD1, PLCL2, PLEKHA2, PLEKHA8, PLEKHB2, PLEKHF1, PLEKHG4B, PLEKHG5, PLEKHO1, PLEKHO2, PLIN2, PLIN3, PLK2, PLP1, PLPP1, PLPP2, PLPP3, PLPP7, PLPPR3, PLXNA4, PLXNB1, PM20D2, PMAIP1, PML, PMPCA, PMS1, PNKP, PNLIPRP1, PNMA8A, PNMA8C, PNN, PNPLA8, POFUT4, POGK, POLD1, POLE, POLN, POLR1D, POLR1F, POLR1G, POLR2B, POLR2D, POLR3F, POLR3G, POU2AF3, POU2F1, PPA1, PPAT, PPFIA4, PPID, PPL, PPM1B, PPM1H, PPP1CA, PPP1CB, PPP1CC, PPP1R13L, PPP1R16B, PPP1R1A, PPP1R1B, PPP1R37, PPP1R9B, PPP2R5A, PPP3CA, PPP4R4, PPP5C, PPRC1, PRAC1, PRCP, PRDM11, PRDM14, PRDM2, PRDX6, PREPL, PRICKLE1, PRKAB2, PRKACB, PRKAR2A, PRKCH, PRLR, PRMT2, PROM1, PRPF3, PRR15L, PRRT3, PRSS8, PRTG, PSAT1, PSMA3, PSMC2, PSMC3, PSMD1, PSMD11, PSMD5, PSMD6, PSMD8, PSME3, PSMG3, PTBP2, PTBP3, PTCD3, PTCH1, PTDSS1, PTGES3, PTGR3, PTK7, PTPA, PTPRG, PTPRU, PTTG1IP, PUM3, PUS7L, PWWP2A, PWWP3A, PXN, PYCR2, PYGB, PYGL, PYGM, PYURF, PYY, QPCTL, QPRT, QSOX1, QTRT2, RAB12, RAB13, RAB17, RAB1B, RAB20, RAB25, RAB2B, RAB33B, RAB36, RAB37, RAB3B, RAB3C, RAB7A, RABGAP1L, RABGGTA, RAC1, RACGAP1, RAD18, RAD23A, RAD23B, RAD54B, RAI14, RANBP2, RAP2A, RARG, RARRES2, RASGEF1A, RASGRF2, RASGRP4, RASIP1, RASL11B, RB1CC1, RBBP4, RBBP5, RBBP8, RBFA, RBM11, RBM12, RBM3, RBM4, RBM6, RBM7, RBMS2, RBMX, RBPJ, RCAN2, RCBTB2, RCN3, RCOR1, RCOR2, REC8, REEP4, REEP5, REPIN1, REST, RET, RETSAT, RFC3, RFC4, RFLNA, RFLNB, RFX2, RGL1, RGPD1, RGS14, RGS16, RGS17, RHOA, RHOBTB1, RHOBTB3, RHOQ, RHOV, RHPN1, RIC1, RIMKLA, RIMS3, RIOK1, RIOK3, RIOX2, RIPK4, RLF, RMC1, RND2, RND3, RNF122, RNF14, RNF144A, RNF157, RNF181, RNF187, RNF214, RNF26, RNF34, RNF40, RNF7, RNMT, RNPEP, ROBO2, ROCK2, ROR1, RORA, RPL11, RPL13A, RPL14, RPL24, RPL3, RPL37, RPL38, RPL39L, RPLP2, RPN2, RPRD1A, RPS10, RPS11, RPS18, RPS19, RPS20, RPS3, RPS4X, RPS5, RPS6KA6, RPS6KB2, RPS6KL1, RPSA, RRAGD, RRAS2, RREB1, RRM2, RRP1, RRP1B, RRS1, RTKN2, RTN3, RTP1, RTRAF, RTTN, RUMY2, RUMY3, RUVBL1, RWDD2B, RXRA, RYR1, RYR3, S100A10, S100A16, S100A4, S100A6, SACK1D, SACK1F, SACS, SAE1, SAFB, SALL1, SALL3, SALL4, SAMD1, SAMD10, SAMD4A, SAMD8, SAPCD2, SASH1, SC5D, SCAF4, SCAP, SCCPDH, SCD, SCG3, SCMH1, SCN4B, SCNN1A, SCRN1, SDC4, SDCBP, SEC16A, SEC24D, SEC31B, SEC61G, SECISBP2, SELENBP1, SELENOF, SELENOP, SELENOW, SEMA3C, SEMA3D, SEMA3E, SEMA5B, SEMA6A, SEMA6B, SEMA6C, SEMG1, SEPHS1, SEPTIN10, SEPTIN6, SEPTIN9, SERINC1, SERINC3, SERINC5, SERPINH1, SERTAD3, SESTD1, SETBP1, SETD7, SF3B3, SFN, SFPQ, SFRP1, SFRP2, SFT2D1, SFT2D2, SGSM3, SH2D4A, SH3BGRL2, SH3BGRL3, SH3GL3, SH3GLB2, SH3KBP1, SH3PXD2A, SHANK1, SHISA2, SHISA3, SHISA5, SHISA6, SHMT2, SHPRH, SHROOM4, SIAH1, SIL1, SIMC1, SIN3B, SIPA1L2, SIRAL1, SIRPB2, SIRT1, SIT1, SKIC8, SKIL, SLC16A11, SLC16A2, SLC16A3, SLC1A1, SLC1A5, SLC22A17, SLC24A3, SLC25A1, SLC25A21, SLC25A24, SLC25A36, SLC25A39, SLC25A45, SLC25A46, SLC27A4, SLC27A6, SLC28A3, SLC2A1, SLC2A14, SLC2A3, SLC35A5, SLC35F1, SLC35G1, SLC36A4, SLC37A4, SLC38A1, SLC38A3, SLC38A4, SLC39A1, SLC39A10, SLC39A8, SLC3A2, SLC43A1, SLC44A1, SLC44A2, SLC50A1, SLC52A2, SLC52A3, SLC5A6, SLC6A15, SLC6A6, SLC75A1, SLC7A1, SLC7A3, SLC7A5, SLC7A8, SLCO2A1, SLCO4C1, SLFN12, SLFN13, SLIT2, SLITRK1, SLX9, SMAD5, SMC4, SMCHD1, SMCO4, SMG9, SMIM14, SMIM3, SMIM30, SMN1, SNAI1, SNAPC1, SNPH, SNRPB, SNRPD1, SNRPD2, SNTA1, SNTB1, SNTG1, SNX5, SOCS7, SOD1, SOHLH2, SON, SORBS2, SORCS1, SORL1, SOS1, SOWAHC, SOX11, SOX15, SOX3, SOX9, SP1, SP5, SP8, SPAG17, SPAG4, SPARCL1, SPATA20, SPATA33, SPEG, SPIN1, SPINT1, SPINT2, SPIRE1, SPOCK1, SPON1, SPP1, SPRED1, SPTBN1, SPTLC2, SPTY2D1, SPX, SREBF1, SREBF2, SRFBP1, SRGAP1, SRM, SRP19, SRP9, SRPK1, SRPRB, SRRT, SRSF1, SRSF12, SRSF2, SRY, SSBP1, SSBP2, SSH3, SSPN, SSTR2, ST3GAL3, ST3GAL4, ST6GAL2, ST7, ST8SIA1, ST8SIA6, STAC, STAG2, STARD4, STARD7, STAT5B, STBD1, STC1, STC2, STIL, STIP1, STK11, STK17A, STK33, STK38L, STMN2, STN1, STOM, STON2, STRADA, STRN4, STT3A, STUB1, SUCLA2, SUCO, SUGP1, SULT1C4, SUMF2, SUMO1, SUMO3, SUPT16H, SUPT4H1, SUV39H2, SYCP2L, SYMPK, SYNGR4, SYNJ2, SYNJ2BP, SYT14, SYT6, SZRD1, TAC3, TACC2, TACR3, TAF1D, TAF3, TAF9, TAGLN, TALDO1, TAMM41, TARS3, TATDN1, TBC1D23, TBC1D3L, TBCE, TBL3, TBX1, TCEA1, TCEAL2, TCEAL5, TCERG1, TCF15, TCF25, TCF7L2, TCFL5, TCN2, TCOF1, TDRD5, TEDC1, TEF, TEFM, TELO2, TENT2, TENT4B, TENT5B, TEP1, TERF1, TES, TESMIN, TEX15, TFAM, TFAP2C, TFCP2L1, TFE3, TFPI, TFRC, TGFB1, TGIF1, TGOLN2, THADA, THAP4, THBS1, THOC2, THOC5, THY1, TIAM1, TIE1, TIGD1, TIMP1, TINAGL1, TIPARP, TJP1, TJP2, TJP3, TLE1, TLE2, TLE5, TLE7, TM9SF1, TMBIM1, TMBIM6, TMED10, TMED4, TMED5, TMEM101, TMEM106B, TMEM106C, TMEM121, TMEM123, TMEM132A, TMEM132D, TMEM132E, TMEM135, TMEM141, TMEM144, TMEM150A, TMEM158, TMEM160, TMEM164, TMEM167B, TMEM168, TMEM170B, TMEM178B, TMEM200B, TMEM208, TMEM229B, TMEM243, TMEM245, TMEM256, TMEM45A, TMEM59L, TMEM64, TMEM67, TMEM9, TMOD2, TMPRSS2, TMSB15A, TMSB4X, TMX1, TNFRSF10D, TNFRSF11A, TNFRSF21, TNFSF11, TNIP1, TNRC6B, TOMM5, TOP2A, TOP2B, TOR4A, TOX3, TPBG, TPCN1, TPCN2, TPD52, TPD52L2, TPI1, TPM1, TPRKB, TPST2, TRA2A, TRABD2B, TRAK1, TRAPPC3L, TRAPPC6A, TREH, TRERF1, TRIM38, TRIM43B, TRIM44, TRIM5, TRIM59, TRIM6, TRIM61, TRIM62, TRIM71, TRMT1, TRMT10B, TRO, TROAP, TRPC4, TRPM7, TSC1, TSC22D3, TSLIG3A, TSPAN12, TSPAN18, TSPAN2, TSPAN5, TSPAN6, TSPAN7, TSPYL1, TSPYL5, TSR2, TSTD1, TTBK2, TTC13, TTC27, TTI1, TUBA1C, TUBB6, TUBE1, TUBG2, TUBGCP6, TUNAR, TUSC3, TWIST2, TXNIP, TXNRD2, U2SURP, UAP1, UBA52, UBC, UBE2C, UBE2D2, UBE2G1, UBE2J1, UBE2R2, UBE3A, UBE3B, UBE3D, UBE4A, UBL5, UBLCP1, UBQLN1, UBXN7, UCKL1, UCP2, UFL1, UGGT1, UGP2, UNC119, UNC13A, UNC5B, UNC5C, UNC5D, UQCC1, UQCC2, URM1, USO1, USP12, USP15, USP28, USP32, USP54, USP7, USP9Y, UST, UTF1, UTP20, UTY, VAMP3, VAMP7, VAMP8, VASH2, VASP, VAT1, VAT1L, VAV3, VCL, VDAC2, VDAC3, VENTX, VGF, VGLL4, VIL1, VIM, VIPAS39, VKORC1, VLDLR, VPS26C, VPS54, VRK1, VRTN, VWA2, WARS1, WASHC5, WASL, WBP1L, WBP2, WDFY1, WDHD1, WDR27, WDR36, WDR43, WDR45B, WDR54, WDR55, WDR5B, WDR62, WDR72, WDR75, WEE1, WFIKKN1, WIPF1, WIPF3, WNK1, WRN, WRNIP1, WWTR1, XBP1, XPO5, XPOT, XRCC2, XRCC4, XTBD1, XYLB, XYLT2, YAF2, YAP1, YBEY, YIPF2, YLPM1, YPEL3, YPEL5, YTHDC2, YWHAZ, ZBBX, ZBTB1, ZBTB14, ZBTB18, ZBTB21, ZBTB26, ZBTB3, ZBTB34, ZBTB41, ZBTB46, ZBTB8B, ZC2HC1A, ZC3H14, ZC3H4, ZCCHC18, ZCCHC4, ZDHHC20, ZDHHC24, ZDHHC8, ZDHHC9, ZFAND2B, ZFP42, ZFYVE16, ZIC2, ZIC3, ZIC5, ZIK1, ZKSCAN5, ZMAT2, ZMIZ2, ZMYM2, ZNF107, ZNF160, ZNF177, ZNF182, ZNF200, ZNF207, ZNF215, ZNF217, ZNF219, ZNF22, ZNF221, ZNF227, ZNF239, ZNF248, ZNF250, ZNF267, ZNF280D, ZNF283, ZNF300, ZNF329, ZNF354C, ZNF37A, ZNF382, ZNF391, ZNF395, ZNF444, ZNF454, ZNF480, ZNF483, ZNF485, ZNF496, ZNF502, ZNF511, ZNF560, ZNF561, ZNF569, ZNF578, ZNF594, ZNF608, ZNF610, ZNF619, ZNF627, ZNF649, ZNF66, ZNF667, ZNF672, ZNF675, ZNF678, ZNF680, ZNF69, ZNF710, ZNF711, ZNF714, ZNF728, ZNF747, ZNF770, ZNF789, ZNF808, ZNF814, ZNF835, ZNF845, ZNF85, ZNF850, ZNF860, ZNF880, ZNF90, ZNG1A, ZRANB2, ZSCAN23, ZSWIM9, ZWILCH, ZYG11A, ZYG11B, ZZEF1
Column: NIHMS1834785-supplement-4.xlsx-DS_hPSCs_DEGs-gene_name
Caption: genotype and cell type and an adjusted p value cutoff of 0.05 (Figures 2A–2M; **Tables S3**)

Paper: PMC9465809 (part 3 of 5)
